Paper: PMC10682701
Gene lists read by software from the paper's tables and supplementary files (Rummagene). Names were converted to human gene symbols, whatever the organism studied; row order is not kept.

Column: fimmu-14-1284301.nxml--HLA_Class_II
Caption: As shown in **Table 1**  HLA allelesHLA-DRB1HLA-DRB4HLA-DRB5HLA-DQA1HLA-DQB1HLA-DPA1HLA-DPB1
Genes (7): HLA-DPA1, HLA-DPB1, HLA-DQA1, HLA-DQB1, HLA-DRB1, HLA-DRB4, HLA-DRB5
